Paper: PMC10245041
Gene lists read by software from the paper's tables and supplementary files (Rummagene). Names were converted to human gene symbols, whatever the organism studied; row order is not kept.

Column: EMMM-15-e17463-s001.xlsx-Identified_proteins-Gene_Symbol
Caption: carried out to identify changes in associated proteins (Fig 7A and B, and Dataset **EV6**)  Dataset EV6  Click here for additional data file
Genes (411): SCAMP2 CISD3 COA6 PSMC4 NSUN2 YAP1 ZNF428 ILF3 APEX1 HDGF TRIM28 HNRNPUL1 ACTB SRRM1 SERBP1 PROX1 FLT1 RPSA HMGB1 ALYREF SRI EEF1A2 HSP90AB1 PCBP2 MYL6 ECPAS ARPC2 PSMB1 TALDO1 CS CDC27 PPIA ELOVL1 NDRG3 YWHAZ TMX1 RPS25 TAGLN2 AK3 EIF3I PRDX5 RPS10 SSB GTF2E2 HSD17B12 CNOT12 UBE2N PRRC2C HSPA4L NUDC GRPEL1 H2BC21 PPA2 RPS20 PSMB6 ATP5IF1 ENO1 EIF4E MRPL14 PSMA8 TMOD3 ALDH18A1 RPL24 CSTB RPL3 NUFIP2 DPY30 SOD1 GSTO1 TDG EEF2 TMPO ABHD12 HSPA9 STAU1 ARFGAP3 CCT5 TIMM13 CCDC124 PITRM1 PTMS ARPC3 GANAB MAP1B CPNE1 MYL3 HNRNPK MORC2 DTD1 NKX3-1 ECHS1 FASN FKBP4 LARP1 PRDX1 SNRNP70 SEPHS1 GAGE2A YWHAB C1orf122 CDK1 RPS21 APEH MPLKIP TSTD1 ERP29 TUFM KHDRBS1 CAST AK1 YBX1 DHFR UGDH EIF2S1 SHMT2 DNASE2 OGFR FAF2 GAPDH UBAP2L DSG2 MARCKS NHSL3 EIF3B RPS19 CSE1L HSD17B10 NPM1 PTGES3 TFG BCL9L CLTB UPF1 HNRNPF PLIN3 SSBP1 COL3A1 EIF3A SAXO6 NME1 COASY CKAP5 CLIP2 GOT2 MRPL50 SF3A1 YARS1 AARS1 FOXK2 CLASP2 H2AC25 CPNE3 DLD GRHPR ENY2 RPL13 PPA1 UBXN1 NASP SELENBP1 NIPSNAP1 TUBB4B TPR WARS1 MAP7D1 EIF4G1 NONO CCT2 GAGE6 SORD TPI1 COPG1 LRRFIP1 RPL34 TXLNA RPL28 MYH4 HMGN5 ATP6V1G1 MAT2A PHPT1 MYH9 MAP4 TECR KRT8 ELAC2 ATP5ME CAP1 ATP5PO GGPS1 KTN1 TMSB10 PFDN2 HSPA5 CYB5A NUDT21 VPS4B CCDC86 PSMD2 YWHAG ATP5F1D CACYBP SPR CCDC12 HSPD1 GYG1 NTPCR HMGN1 ATP5F1B PPIB NHERF1 EIF3K POLDIP3 HGS KHSRP ZRANB2 ARG2 NUCKS1 BAIAP2 MYH7 AHNAK MAGED2 CHMP1B MPST RPL7 VAT1 S100A11 PABPC1 MDH2 PCBP1 TUBA4A SFPQ PFN1 DHRS7 RPL37A PSMA5 TKT LDHA ANXA7 PTBP1 RPS3 MORF4L2 UBA1 LRRC47 TIAL1 CEP170 BAIAP2L1 ACO2 C1orf116 DNMT1 GOT1 ETFB RPS11 FUS CRELD2 MAP2K2 SDSL SF3B4 PRRC2A ADRM1 TPD52L2 SNX3 ATP5PF HSP90B1 CIRBP IRF2BPL ATXN2L AHSA1 DDX17 HINT1 SRPRB VCL GMPPA MAPRE1 FLNA UBQLN1 TMSB4X FAM120A BLVRA BTF3L4 FXR2 ATL3 EIF4B GPI NQO1 AKAP1 C12orf57 PKIB KRT9 GDI2 PRSS3 PDCD6IP BAX CTSB PYCR1 YWHAE HARS1 SLAIN2 HNRNPA3 AK2 UAP1 PPP2R1A COA4 WDR77 CKB ARLN CSTF2 RPS28 MTDH RBM12 CCAR1 CALR SRRM2 CKAP4 EEFSEC CNDP2 DNAJC8 SH3BGRL3 CALD1 XRCC6 CAT PPP1R8 HSPB1 SF3A2 SNAP29 LARP4 PSME1 TRMT10C PRRC2B FLYWCH2 CPSF6 SZRD1 SYNGR2 LASP1 EDF1 CMPK1 DDX39A KRT18 CCT3 HIBADH PGAM4 MANF CCT4 PCNP HNRNPA2B1 PKM CCT6A ALB PEBP1 ZC3HAV1 COMT RPLP2 AHCY POLE3 RPL38 FDPS PRKAR1A H2BC12 ADH5 PARK7 CRK STMN1 FOXK1 PA2G4 MAVS MIF EIF3D PYCR2 CLTA ATP1A1 HSPE1 SUCLG1 DHRS4 HAGH CYCS CKS2 HDDC2 COX6B1 SNRPD2 FDXR CDC37 VCP BAG6 G3BP2 TBCA FLNB SND1 ARPC5 MARCKSL1 PRDX2 PSMB2 ALDOA PTGR2 COPS5 PDIA3 CTNND1 NUDCD2 DPM3 TSC22D1 MEPCE PSMA1 AKAP8 PGK1 USP5 KPNB1 PNP PRDX6 HSPA4 CAND1 EIF4H VDAC1

Column: EMMM-15-e17463-s001.xlsx-Identified_proteins-Gene_Symbol_1
Caption: carried out to identify changes in associated proteins (Fig 7A and B, and Dataset **EV6**)  Dataset EV6  Click here for additional data file
Genes (375): PSMA7 GDI2 PARK7 PSMC4 HDGF SEC16A MEMO1 TBCA KHDRBS1 DTD1 IDH2 UBQLN1 KRT18 HARS1 TSTD1 G3BP2 YWHAE PHPT1 MAT2A SCAMP2 PKIB LASP1 MRPL50 CCT5 PPP1R8 PCBP2 APEH H2BC21 YWHAB CLIP2 MARCKSL1 FDPS GMPPA LEO1 CIRBP UPF1 SNX3 CCT4 GRPEL1 KHSRP AHSA1 HMGB1 TUBB4B PRRC2C SSB MANF COX6B1 ATXN2L FOXK1 BAG6 TALDO1 RPS19 PRDX2 AIMP1 TMSB10 ELOVL1 TMX1 PRDX5 TECR PEBP1 ARLN DPM3 MPST CAND1 FDXR TPD52L2 HNRNPA2B1 SERBP1 MAP1B COA6 PSMA5 MAP4 RBM12 FLT1 SPR PDAP1 KPNB1 PPA1 APEX1 PRDX1 ZC3HAV1 TPM3 SEC24C FLNB YARS1 ERP29 CALR HSPA9 RPL37A AHNAK COPG1 RPL24 VCP HSP90B1 CHD1 CPSF6 MRPL14 GGPS1 NUDC DHRS4 TUFM PSME1 IRF2BPL ATL3 TPI1 RPS3 ATXN10 HSPH1 BAIAP2L1 CLASP2 HSPA4L MARCKS TDG C19orf25 PABPC1 SRP14 TMPO RPS25 WDR77 HSPA4 TIAL1 PKM UBXN1 SHROOM3 LRRFIP1 GTF2E2 XPO7 PSMB6 ENY2 UGDH NUCKS1 HSD17B10 COPS5 NDUFA2 NQO1 HGS RPSA CAST TUBA4A ALB SUCLG1 YWHAZ RPS28 CKB NHSL3 HMGN1 SF3A2 C12orf57 DSG2 CKS2 PPP2R1A CCT3 MIF BTF3L4 CYB5A SNRPD2 BAIAP2 CACYBP ATP5IF1 CPNE1 YWHAG PPIB RAD23B NIPAL3 VPS4B EIF4H ARPC2 PRRC2B NPM1 CCT2 ECHS1 ACO2 ACTB SEPHS1 NDRG3 SFPQ CDK1 FKBP4 VDAC1 ARG2 ARFGAP3 AKAP8 CLTB SH3BGRL3 AARS1 DLD MDH2 PSMB1 SYNGR2 LARP4 PPA2 ATP5ME CCDC12 PTMS HSP90AB1 SYAP1 MYL6 BLVRB NTPCR PCNP RPS11 OGFR PTGR2 KRT8 H2BC12 AK1 SHMT2 AHCY PDIA3 BCL9L USP5 RPL3 HSD17B12 PRDX6 UAP1 RPS21 RPL28 TKT ATP5PO ETFB EEF1D ALYREF FLYWCH2 PSMA1 GRHPR ATP1A1 ELAC2 DNMT1 CYCS LARP1 EDF1 ENO1 CSE1L ADH5 STMN1 FUS PFN1 CCT6A CTSB PAK3 AK3 HNRNPK MYH9 NIPSNAP1 CTNNA1 NUDT21 PGAM4 CS EIF4B TIMM13 GOT2 HDDC2 MAP2K2 TFG RPS20 COASY NONO SND1 EEF2 VCL SRI HSPA5 PTGES3 PITRM1 DDX17 MPLKIP HSPE1 SRRM2 EIF3I LDHA MAPRE1 PFDN2 ARPC3 CCDC124 ARPC5 CNDP2 PDCD6IP CNOT12 GOT1 BLVRA CSTF2 SUB1 UQCRQ MYH4 PRKAR1A SRPRB GANAB DDX39A HAGH UBA1 PSMD2 VAT1 CAT IRGQ BAX SAXO6 CMPK1 FASN SOD1 PTBP1 GAPDH CLTA HNRNPF ZNF428 H2AC25 PSMB2 COMT HINT1 TXLNA DHRS7 NME1 SORD SNAP29 ANXA7 ECPAS PPIA RPL13 CTNND1 ALDOA DHFR CRELD2 S100A11 EEFSEC SSBP1 EEF1A2 PNP SDSL MEPCE TCEAL3 EIF3B HIBADH EIF4G1 FLNA ATP5PF CDC37 SF3A1 CSTB KRT9 PGK1 GAGE2A RPL23 PRSS3 DNAJC8 TRIM28 CKAP4 GPI PROX1 LRRC47 AKAP1 NUDCD2 HNRNPA3 EIF2S1 RAD23A ATP5F1B CISD3 HSPB1 CAP1 WARS1 RPL38 GSTO1 XRCC6 EIF4E MYH7 DNASE2 RPLP2 PRRC2A NHERF1 UBE2N PYCR1 NASP ALDH18A1 C1orf116 CHMP1B POLE3 HSPD1
